Paper: PMC9282002
Source: Rummagene, which extracts columns of genes from supplementary tables. Genes are given as human symbols even where the study used another organism, and not in the table's order.

Column: medi-101-e28869.nxml--Unnamed_0
Caption: ABCC1/5/**6**  Correlation analysis between ABCCs and Vascular invasionABCC1ABCC2ABCC3ABCC4ABCC5ABCC6ABCC7ABCC8ABCC9ABCC10ABCC11ABCC12ABCC13
Genes (7): ABCC5 ABCC1 ABCC4 CFTR ABCC10 ABCC9 ABCC6

Column: medi-101-e28869.nxml--Gene; medi-101-e28869.nxml--GENE
Caption: ABCC1/5/**6**  Correlation analysis between ABCCs and Vascular invasionABCC1ABCC2ABCC3ABCC4ABCC5ABCC6ABCC7ABCC8ABCC9ABCC10ABCC11ABCC12ABCC13
Genes (12): ABCC2 ABCC9 ABCC1 CFTR ABCC12 ABCC8 ABCC6 ABCC5 ABCC10 ABCC3 ABCC11 ABCC4
